Gene lists read by software from the paper's tables and supplementary files (Rummagene). Names were converted to human gene symbols, whatever the organism studied; row order is not kept.

Genes (22): PBX1, CD248, MDK, STAR, ITGA9, GATA6, LRRC17, AQP1, SIX2, COL16A1, MFAP4, POSTN, PODXL, TWIST1, PAX2, NID2, GATA3, SEPTIN11, MEIS1, HOXD11, WT1, HAND2
Column: 41598_2021_88743_MOESM6_ESM.xlsx-Sheet1-Gene_name
Caption: information of primer pairs used to analyze PAX2 mutations is provided in Supplementary Table **S4**  Supplementary Table S4

Paper: PMC8079710
